Source: Rummagene, which extracts columns of genes from supplementary tables. Genes are given as human symbols even where the study used another organism, and not in the table's order.

Genes (6): C2, C3, C4A, C5, C6, C7
Column: 41467_2025_Article_63036.nxml-Table_2-Client

Genes (10): C12orf57, C2, C3, C4A, C5, C6, C7, C9, PLAC8, SUPT20H
Column: 41467_2025_63036_MOESM1_ESM.pdf-0-Unnamed_0

Paper: PMC12462486
